Source: Rummagene, which extracts columns of genes from supplementary tables. Genes are given as human symbols even where the study used another organism, and not in the table's order.

Genes (8): TXNRD1 GAPDH ZEB2 ALDH1A1 G6PD CACNA1A KRT8 ITGAM
Column: v1.xml-Table_1-Single_cell_qPCR_gene_panel

Genes (7): CCNE1 STAT3 ESR1 CDKN1A PDCD1 CDK4 KRT14
Column: v1.xml-Table_1-Unnamed_1

Genes (9): PROM1 ACTA2 EGFR ERBB2 CD33 TXN CD24 HK1 PIK3CA
Column: v1.xml-Table_1-Unnamed_2

Genes (8): CD44 CTNNB1 PTPRC KRT20 AKT1 CCND1 SPEN KRT5
Column: v1.xml-Table_1-Unnamed_3

Genes (9): MTOR MUC1 ANXA2 MMP2 TP53 SPARC TIMP1 CDKN2A G0S2
Column: v1.xml-Table_1-Unnamed_4

Genes (8): IL6 TIMP2 PTEN ATG7 MMP9 VIM PFKP BRCA1
Column: v1.xml-Table_1-Unnamed_5

Genes (9): CDK6 CD274 TGFB1 EPCAM GPX4 RB1 PKM CPXM1 CXCL8
Column: v1.xml-Table_1-Unnamed_6

Genes (8): CD3D GATA3 GSK3B MKI67 JUP ALDH1A3 HK2 ZEB1
Column: v1.xml-Table_1-Unnamed_7

Paper: PMC12068956
